Paper: PMC11657561 (part 2 of 2)
Gene lists read by software from the paper's tables and supplementary files (Rummagene). Names were converted to human gene symbols, whatever the organism studied; row order is not kept.

Column: 12885_2024_13239_MOESM5_ESM.xlsx-Table_S7-List_of_drivers_identified_by_oncodriveCLUSTL_from_Solid_carcinoma_and_Comedo_carcinoma
Genes (9): ATP6V1C2, CARMIL3, CPEB3, GATAD2B, GLYATL3, NEO1, OBSCN, SIX2, ZNF521

Column: 12885_2024_13239_MOESM5_ESM.xlsx-Table_S8-Comparision_of_list_of_genes_with_non-silent_variants_in_solid_and_comedo_subtypes_with_COSMIC-CGC_and_KEGG_databases
Genes (1928): AADAT, AAK1, ABCA4, ABCA6, ABCC1, ABCC5, ABCC6, ABCC8, ABCC9, ABCD4, ABCG1, ABHD12, ABHD4, ABI2, ABRAXAS1, ABRAXAS2, ABTB3, ACAA1, ACACA, ACAD8, ACAN, ACAT2, ACE, ACE2, ACKR2, ACLY, ACP2, ACSL5, ACTB, ACTN2, ACTN3, ACTN4, ACVRL1, ADA2, ADAM17, ADAM23, ADAM28, ADAMTS12, ADAMTS17, ADAMTS18, ADAMTS3, ADAMTS9, ADAMTSL3, ADAMTSL4, ADCY1, ADCY10, ADCY3, ADD3, ADGRB2, ADGRE1, ADGRF5, ADGRG4, ADGRG5, ADGRG6, ADGRL3, ADGRV1, ADORA3, ADRM1, AFAP1, AFDN, AFF1, AGFG1, AGO1, AGO4, AGPS, AGTR1, AHCTF1, AK5, AKAP11, AKAP12, AKAP14, AKAP5, AKNA, AKR1A1, AKR7A2, ALDH18A1, ALDH3A2, ALG8, ALPK3, ALS2, AMIGO1, AMMECR1, AMMECR1L, AMN1, AMOT, AMOTL1, ANGPTL3, ANGPTL5, ANGPTL7, ANK1, ANK2, ANKHD1, ANKRD11, ANKRD13D, ANKRD17, ANKRD24, ANKRD29, ANKRD53, ANKRD6, ANKRD66, ANKS1A, ANKS3, ANO10, ANXA8L1, AOC1, AOC2, AP1M1, AP2A1, APBB1, APBB2, APEX2, APOB, APOBR, APOM, AQP1, AQP9, AR, ARAP3, ARFGAP2, ARHGAP1, ARHGAP19, ARHGAP21, ARHGAP26, ARHGAP31, ARHGAP6, ARHGAP9, ARHGDIB, ARHGEF11, ARHGEF12, ARHGEF38, ARHGEF7, ARID2, ARL13B, ARMC1, ARMC5, ARMC8, ARMCX5, ARMH1, ARMH3, ARNT2, ASB4, ASCC3, ASH1L, ASIC3, ASPM, ASTL, ATG14, ATG5, ATIC, ATM, ATP12A, ATP13A3, ATP1A3, ATP2B1, ATP4B, ATP6V1C2, ATR, AURKA, AVIL, AVPR1A, AXL, B3GNT5, B3GNT8, BAAT, BAG5, BAG6, BAIAP2L1, BAIAP3, BBX, BCAN, BCAT2, BCL10, BCL7B, BCLAF3, BDH1, BHLHE40, BICC1, BICRA, BIRC6, BLTP1, BLTP2, BLTP3B, BMPR2, BMS1, BOD1, BRAF, BRCA1, BRINP2, BRIP1, BTAF1, BTBD7, BUB1, BUB1B, BUD13, C1QTNF7, C1S, C2, C2CD2L, C2CD5, C5, C5AR1, C9, CA4, CABCOCO1, CABIN1, CACNA1E, CACNA1F, CACNA1H, CACNA1S, CADM1, CAGE1, CAMSAP1, CAMSAP2, CAMSAP3, CAP2, CAPN11, CAPN5, CARD11, CARMIL3, CARNS1, CASK, CASP2, CASZ1, CATSPER1, CATSPERD, CATSPERG, CBL, CBLB, CC2D1A, CCDC117, CCDC14, CCDC15, CCDC180, CCDC190, CCDC27, CCDC30, CCDC33, CCDC60, CCDC92, CCDC93, CCL3, CCNF, CCNL2, CCR10, CCSER1, CCT5, CD22, CD320, CD3E, CD4, CD55, CD6, CDC42BPA, CDC45, CDC6, CDCP1, CDH15, CDH17, CDH23, CDH26, CDH9, CDHR2, CDK12, CDK13, CDK17, CDK20, CDK5RAP3, CDK6, CDKAL1, CDKN2D, CDR2, CDT1, CEACAM19, CELSR2, CEMIP, CEMIP2, CENPB, CENPE, CENPI, CENPT, CEP104, CEP164, CEP170, CEP192, CEP290, CEP350, CEP76, CEP83, CEP85, CEP97, CER1, CERS6, CES2, CFAP161, CFAP44, CFAP47, CFAP54, CFAP57, CFAP61, CFAP70, CFAP74, CFAP92, CFAP99, CFP, CGN, CHAC1, CHD3, CHD8, CHGB, CHMP7, CHN2, CHRM4, CHRNA6, CHRNB3, CHST15, CKAP2L, CLCN4, CLDN17, CLDN20, CLDN25, CLDN6, CLEC12B, CLIP1, CLK4, CLMP, CLVS1, CMPK2, CMYA5, CNBD1, CNBD2, CNN1, CNOT1, CNOT10, CNOT12, CNOT6, CNTNAP2, CNTRL, COBLL1, COG1, COG4, COG5, COG6, COG8, COL12A1, COL16A1, COL22A1, COL2A1, COL4A3, COL5A3, COLEC10, COMMD2, CORO1A, CORO1B, CORO2A, CP, CPA4, CPA5, CPAP, CPEB3, CPLANE1, CPN2, CPNE8, CPPED1, CRAMP1, CRB2, CREB3, CREB3L3, CREB5, CREBBP, CRIM1, CRISP2, CRYBG1, CSF3, CSGALNACT2, CSMD1, CSNK1E, CSNK2B, CSPG5, CSPP1, CSTA, CTC1, CTNND1, CTSB, CTSF, CUBN, CUEDC2, CUL4B, CYB561, CYB5R3, CYBB, CYBRD1, CYP21A2, CYP2E1, CYP3A4, CYP4B1, DAGLA, DAGLB, DBT, DBX1, DCAF1, DCBLD2, DCHS2, DCLK3, DCP1A, DCP1B, DCTN4, DCUN1D2, DCUN1D4, DDR1, DDR2, DDX10, DDX19A, DDX20, DDX23, DDX24, DDX31, DENND10, DENND1B, DENND2B, DENND4C, DENND6A, DEPDC5, DEUP1, DGAT1, DHTKD1, DHX15, DHX16, DHX57, DHX8, DICER1, DIP2C, DIRAS2, DIS3L, DLEC1, DLG5, DLK2, DMAC2, DMAP1, DMD, DMXL1, DNAAF11, DNAAF5, DNAH1, DNAH10, DNAH12, DNAH14, DNAH17, DNAH2, DNAH3, DNAH5, DNAH6, DNAH8, DNAJB12, DNAJB14, DNAJB2, DNAJC13, DNAJC17, DNHD1, DNM1, DNM1L, DNMBP, DNMT3A, DNMT3B, DOCK2, DOCK3, DOCK5, DOCK6, DOP1B, DPP10, DPP9, DPYSL3, DRC11, DRC11L, DRC4, DRG1, DSC3, DSP, DST, DTHD1, DTX2, DUOX2, DUSP6, DUSP7, DYNC1H1, DYNC2H1, DYRK1A, DYRK1B, DYTN, E2F7, EBF2, EBF3, ECE1, ECM2, ECPAS, ECSCR, EEA1, EFCAB6, EFCAB8, EFR3B, EGF, EHD1, EID3, EIF2A, EIF4B, EIF4G1, EIF4G3, ELAVL3, ELF2, ELMOD3, ELN, ELP1, ELP3, EMC1, EML6, ENO3, EP400, EPB41L4B, EPC1, EPHA1, EPHA5, EPHA6, EPHB4, EPS15, EPS8, EPS8L1, EPSTI1, ERBB2, ERC1, ERCC6, ERCC6L2, ERLEC1, ERMAP, ERRFI1, ESF1, ESS2, ETV7, EVA1C, EVC, EVI2B, EVL, EXD2, EXOSC3, EXPH5, EXT1, EYA4, EYS, FAAH, FABP1, FAIM, FAM111B, FAM120A, FAM131B, FAM135A, FAM168B, FAM193A, FAM193B, FAM234B, FANCD2, FANK1, FAS, FASTKD5, FAT1, FAT2, FAT3, FAT4, FBLN1, FBLN5, FBN1, FBXL2, FBXL6, FBXO30, FBXO31, FBXO33, FBXO34, FBXO38, FBXO40, FBXO43, FBXW8, FCHSD1, FECH, FER1L6, FERMT2, FGB, FGD4, FGF12, FGF13, FGGY, FGL2, FHDC1, FHL1, FIBCD1, FITM1, FKBP10, FLNB, FLNC, FLT1, FLT3LG, FLVCR2, FMN1, FMR1, FMR1NB, FN1, FNBP1L, FNDC3B, FOSB, FOSL2, FOXF2, FOXN1, FOXP1, FOXRED2, FRAS1, FRG1, FRMD4A, FRMD6, FRMD7, FRMD8, FRMPD1, FRMPD3, FRS3, FRY, FSD1L, FSIP2, FTSJ1, FUBP1, FUS, FZD3, FZD6, GABBR2, GABRQ, GALNS, GALNT10, GALNT13, GALNT5, GALNT7, GALNTL5, GARIN5B, GARRE1, GART, GAS2L2, GATAD2A, GATAD2B, GATB, GBF1, GCC2, GCLC, GCNA, GDAP1, GDPD2, GEMIN5, GFOD2, GFY, GGA1, GGA3, GHDC, GIT1, GJA9, GLG1, GLS2, GLYATL3, GLYCTK, GMNC, GNA12, GNAI2, GOLGA2, GOLGA4, GP6, GPATCH8, GPCPD1, GPD2, GPR137, GPR157, GPR171, GPR176, GPR6, GPRASP1, GPRC5C, GPRC5D, GRAMD1B, GRAP2, GREB1, GRHL2, GRIK1, GRIP2, GRM2, GRM4, GRM7, GRN, GSAP, GSK3B, GSPT2, GSTCD, GSTT2B, GTF2I, GTF2IRD1, GUCY2D, HACL2, HADH, HADHB, HCAR1, HCFC1, HCFC1R1, HCK, HDAC11, HDAC6, HDHD5, HEBP1, HECTD3, HECW2, HELZ, HEPHL1, HERC1, HERC2, HFM1, HHAT, HIPK1, HIPK3, HIVEP2, HIVEP3, HKDC1, HMCN1, HMCN2, HMGCR, HMGN4, HMMR, HNRNPM, HOXA10, HOXA7, HOXC4, HPS3, HR, HSD17B3, HSPA9, HSPG2, HTRA1, HTRA2, HUWE1, HYCC1, HYDIN, HYOU1, IDH3A, IDO2, IFNGR2, IFT20, IFT88, IGF1, IGF1R, IGF2BP1, IGF2R, IGFBP6, IGFN1, IKBIP, IKBKB, IKBKE, IKZF3, IKZF5, IL10RA, IL11, IL12RB1, IL16, IL17A, IL1R1, IL21, IL27, IL2RG, ILDR2, IMMT, IMPA1, IMPDH2, IMPG1, IMPG2, INA, ING4, INPPL1, INSR, INSYN2B, INTS1, INTS7, IPO7, IPPK, IQCF3, IQCH, IQCM, IQGAP2, IRAK3, IRF7, ITCH, ITGA10, ITGA2B, ITGA3, ITGA8, ITGAD, ITGAL, ITGAM, ITGAX, ITGB7, ITGBL1, ITIH2, ITIH3, ITPK1, ITPR1, ITPR2, ITPR3, ITPRID2, JAK1, JAK3, JRK, KANSL3, KAT2B, KAT5, KAT6A, KAT6B, KAT7, KATNAL1, KATNAL2, KBTBD12, KCNA1, KCNA4, KCNB2, KCNH3, KCNH4, KCNH6, KCNIP1, KCNK9, KCNMB1, KCNQ4, KCNV1, KCP, KCTD19, KCTD8, KDM1B, KDM4B, KDM6B, KDR, KHDC3L, KHSRP, KIAA0319, KIAA0408, KIAA0753, KIAA1143, KIAA1671, KIF13A, KIF15, KIF21B, KIF3B, KIF5A, KIF5C, KLB, KLF8, KLHDC2, KLHDC8A, KLHL1, KLHL2, KLHL42, KLKB1, KLRG2, KMT2A, KMT2D, KPNA3, KRT1, KRT15, KRT28, KRT31, KRT34, KRT75, KRT77, KRTAP3-1, KSR2, LAMA1, LAMA3, LAMB1, LAMB2, LAMB4, LAMC1, LAPTM4A, LARGE1, LASP1, LCLAT1, LCN12, LDB2, LDB3, LDHA, LEF1, LELP1, LEP, LGR5, LIG1, LIMK1, LIN28B, LIN9, LINS1, LIPC, LIPM, LMOD2, LNX2, LONRF3, LOXL3, LPGAT1, LRCH3, LRIG2, LRP2, LRP6, LRRC41, LRRC7, LRRC71, LRRC8A, LRRK2, LRSAM1, LRTM1, LRTM3, LSG1, LSM1, LSM14A, LTBP1, LTN1, LUZP1, LYST, LZTS2, MACF1, MADD, MAGI2, MALT1, MAMDC2, MAML2, MAMSTR, MAN2A1, MAN2B2, MAN2C1, MANEAL, MAOA, MAP2K2, MAP3K1, MAP3K5, MAP4K2, MAP4K4, MAP7D1, MAPK3, MAPK8IP3, MAPKAPK5, MAPKBP1, MARCHF10, MAST1, MAU2, MAVS, MAX, MBD2, MBD5, MBTPS1, MC5R, MCF2L, MCRIP2, MDN1, MEAF6, MED10, MED12, MED12L, MED13L, MED16, MED20, MEF2A, MEGF6, MEGF8, MEIS3, METTL18, MGA, MGAM2, MICU2, MINAR2, MINDY2, MKI67, MKLN1, MKNK1, MLH1, MLLT6, MLXIPL, MMP11, MMP12, MMS19, MOB3C, MORC1, MORC2, MOSPD2, MPDZ, MPHOSPH10, MPL, MPO, MPRIP, MRGPRX2, MROH2A, MRPL10, MRPL18, MRPL3, MRPL9, MRPS18A, MS4A2, MSH5, MSL2, MSL3, MST1, MTCH1, MTF1, MTFR2, MTHFD1, MTHFD1L, MTHFR, MTIF2, MTMR7, MTOR, MTRR, MTSS1, MUC16, MUC19, MUC2, MUC4, MUC5AC, MUC5B, MUC7, MUCL3, MUTYH, MVK, MYB, MYBBP1A, MYBPC1, MYC, MYH10, MYH11, MYH14, MYH2, MYH3, MYLK, MYO10, MYO16, MYO19, MYO1C, MYO3A, MYO3B, MYO7B, MYO9A, MYO9B, MYOF, MYOM1, MYOM3, MYRFL, MZF1, NAA80, NAB2, NABP1, NAF1, NALCN, NAT9, NAV2, NBAS, NBEAL1, NCDN, NCEH1, NCKAP1, NCOA2, NCOA4, NCOR1, NDST3, NDUFB1, NDUFS2, NDUFV1, NEB, NECAB2, NECAB3, NECTIN3, NEDD4L, NEFM, NEIL2, NEK10, NELFCD, NEO1, NEURL4, NFAT5, NFATC3, NFE2, NFE2L1, NFIB, NFKB1, NFKB2, NFXL1, NHS, NHSL2, NICN1, NID1, NIF3L1, NIFK, NIN, NKTR, NLGN1, NLRC5, NLRP5, NLRP8, NLRP9, NMNAT3, NMS, NOC2L, NOL10, NOL6, NOL8, NONO, NOS2, NOS3, NOTCH1, NOTCH2, NOXA1, NOXO1, NPC1, NPRL3, NR3C2, NRDE2, NRXN1, NRXN2, NRXN3, NSD1, NSD3, NSUN2, NSUN7, NT5DC2, NTN5, NTNG1, NTRK3, NUAK2, NUCB1, NUDCD3, NUDT17, NUMA1, NUMB, NUP133, NUP153, NUP155, NUP188, NUP43, NUP98, NWD2, NYX, OBSCN, OCRL, OGN, OGT, OLFM2, OLFML1, OMA1, OMG, OPA1, OR11H7, OR14J1, OR2AE1, OR2D3, OR2T2, OR2T6, OR4D2, OR4S2, OR51E1, OR52E2, OR52W1, OR5D18, OR7C1, OR8B3, OR9G4, OR9I1, OSBPL6, OSBPL7, OSMR, OTOG, OTUD4, OTUD5, OVGP1, P2RX1, P2RY2, P3H4, PABIR2, PABPC1L, PADI1, PAFAH2, PALMD, PAOX, PAPOLG, PAPPA2, PARD3B, PARG, PARP1, PARP14, PARP2, PARP3, PARP4, PAWR, PAX3, PAX5, PAXIP1, PBDC1, PBX3, PC, PCDH12, PCDH15, PCDH18, PCDH9, PCED1A, PCF11, PCGF1, PCGF3, PCLO, PCNX1, PCNX4, PCOLCE, PCSK1, PCSK5, PCSK6, PDAP1, PDCD10, PDCD11, PDE10A, PDE1A, PDE3A, PDE4D, PDE6B, PDE8B, PDIK1L, PDLIM3, PECAM1, PENK, PEX26, PFKFB1, PFKFB3, PFKM, PFN2, PGM2, PHACTR4, PHB1, PHC2, PHC3, PHF1, PHF23, PHF8, PHKB, PHKG1, PHLPP2, PHRF1, PIAS1, PIAS3, PICALM, PIGO, PIGT, PIK3C3, PIKFYVE, PIP5K1A, PIR, PITPNB, PITPNM2, PIWIL1, PKD1, PKHD1, PLA2G4A, PLA2G5, PLA2R1, PLAA, PLAGL1, PLCZ1, PLD1, PLD5, PLEKHA8, PLEKHM2, PLET1, PLK4, PLLP, PLPPR1, PLPPR2, PLTP, PLXNA1, PLXNA3, PLXNB1, PLXNB2, PML, PMPCA, PNLIP, PNLIPRP1, PNMA1, PNN, PNPLA5, POC1A, POF1B, POLA1, POLDIP2, POLE, POLL, POLN, POLQ, POLR1B, POLR1E, POLR2M, POP1, POU4F1, POU4F2, PPARG, PPAT, PPFIBP2, PPIL1, PPIP5K1, PPM1A, PPM1E, PPM1H, PPM1L, PPP1CB, PPP1R15A, PPP1R37, PPP2R2C, PPP4R4, PPP5C, PPRC1, PQBP1, PRDM2, PRELP, PREP, PREX2, PRG4, PRICKLE1, PRICKLE3, PRIMPOL, PRKCE, PRMT5, PRMT9, PRNP, PROX1, PRPF19, PRPF38B, PRPF4, PRRC1, PRRG1, PRSS12, PRSS33, PRSS55, PSIP1, PSKH2, PSMC1, PSMD3, PSMD6, PSMD8, PTBP1, PTK7, PTP4A2, PTPRB, PTPRF, PTPRJ, PTPRK, PTPRN, PUM1, PUM3, PUS3, PXMP2, QRICH2, QSOX1, R3HDM2, RAB11FIP1, RAB14, RAB3C, RAB3D, RAB3GAP1, RAB3IL1, RAB44, RAB7A, RABGAP1L, RAD51C, RAD52, RAF1, RALA, RALGAPB, RANBP10, RANBP2, RAPGEF3, RAPGEF5, RAPH1, RASA4B, RASAL2, RASGRF2, RB1CC1, RBBP6, RBBP8NL, RBFOX1, RBKS, RBL2, RBM14, RBM17, RBM19, RBM26, RBM27, RBM28, RBM42, RCAN1, RCBTB2, RELN, REPS1, RERE, RFLNA, RFWD3, RGL1, RGS12, RGS13, RGS3, RHBDF1, RHBDL3, RHOBTB2, RHOH, RHOT1, RIBC1, RIMBP2, RIMKLA, RING1, RINL, RIT2, RLIM, RMC1, RMDN2, RMND5B, RND3, RNF10, RNF14, RNF175, RNF213, RNF44, ROBO1, ROBO2, RORC, RP1, RP1L1, RPAP2, RPAP3, RPL10A, RPL18A, RPP38, RPRD1B, RPRD2, RPS10, RPS3, RPS6KA1, RPS6KA2, RPS7, RRAGD, RRBP1, RREB1, RRP12, RSPH1, RSPO1, RTL9, RTN2, RTN3, RUBCN, RUFY1, RUFY2, RUMY1, RWDD2B, RYK, RYR1, RYR2, RYR3, SACM1L, SAMD4A, SAMHD1, SAP130, SAPCD2, SASH1, SASS6, SATB1, SAXO6, SCAF11, SCAMP5, SCARB2, SCGN, SCML4, SCN4A, SCN5A, SCN7A, SCNN1D, SCP2, SCUBE3, SCYL1, SCYL2, SEBOX, SEC61A1, SECISBP2L, SEH1L, SEL1L, SEL1L3, SEMA3D, SEMA3F, SEMA3G, SEMA4A, SEMA4G, SEMA5A, SEMA5B, SEPTIN11, SEPTIN2, SEPTIN8, SEPTIN9, SERINC4, SERPINB7, SERPINE2, SESTD1, SET, SETD1B, SETD3, SF1, SF3B2, SFMBT2, SFRP2, SFSWAP, SGCZ, SGSM1, SH2B1, SH3GLB2, SHANK3, SHC3, SHCBP1, SHISAL2A, SHROOM4, SHTN1, SI, SIK2, SIPA1, SIPA1L1, SIPA1L2, SIRAL2, SIX2, SLBP, SLC12A3, SLC12A9, SLC13A1, SLC17A1, SLC17A6, SLC22A12, SLC22A14, SLC22A2, SLC22A6, SLC25A16, SLC25A26, SLC25A48, SLC26A5, SLC26A9, SLC27A1, SLC27A5, SLC28A1, SLC29A1, SLC29A3, SLC2A11, SLC30A10, SLC35C1, SLC35F3, SLC35G2, SLC38A11, SLC38A4, SLC39A10, SLC39A14, SLC39A8, SLC44A1, SLC44A4, SLC4A1, SLC4A11, SLC4A7, SLC5A11, SLC5A3, SLC5A9, SLC6A17, SLC6A9, SLC71A1, SLC75A1, SLC8B1, SLC9A8, SLC9B1, SLC9B2, SLC9D1, SLCO3A1, SLF1, SLIT1, SLIT2, SLITRK5, SLX4, SMAD2, SMARCA2, SMC5, SMG1, SMIM8, SMS, SMURF1, SMYD2, SMYD4, SNX2, SNX25, SNX9, SOAT2, SOCS6, SON, SORCS2, SORL1, SORT1, SOWAHC, SOX10, SOX6, SP1, SPATA1, SPATA20, SPDEF, SPEN, SPINDOC, SPINT1, SPIRE1, SPOUT1, SPPL2A, SPTB, SREBF2, SRF, SRGAP3, SRPK1, SRRM2, SSH2, SSUH2, SSX2IP, STAB2, STAC, STAG1, STAG3, STAP1, STARD13, STARD8, STIL, STK32B, STRN3, STS, STXBP1, STXBP5, SUCNR1, SUGP1, SULT1A1, SULT1B1, SUN1, SUPT20H, SVEP1, SVIL, SYCP2L, SYNE1, SYNE2, SYNE4, SYNJ1, SYNJ2, SYNJ2BP, SYPL2, SYT13, SYT5, SZT2, TAB2, TACC2, TADA3, TANC2, TAOK1, TASOR, TASOR2, TBC1D2B, TBC1D31, TBC1D5, TBK1, TBR1, TBX19, TBX3, TCFL5, TCN2, TDRD7, TDRD9, TEC, TENM1, TENM4, TENT4A, TENT5D, TET1, TET2, TFE3, TFEC, TFR2, TGFB1I1, TGM1, TGM5, THAP4, THBS1, THBS3, THSD7A, THSD7B, THUMPD3, TIAM1, TICRR, TLCD3B, TLN2, TLR1, TLR2, TM4SF4, TMC4, TMC8, TMEM130, TMEM132D, TMEM150A, TMEM156, TMEM160, TMEM170A, TMEM176B, TMEM198, TMEM201, TMEM255B, TMEM39A, TMEM41A, TMEM47, TMEM63A, TMPO, TMT1A, TMTC3, TMTC4, TMX3, TNC, TNFSF11, TNFSF12, TNIP1, TNKS2, TNNT1, TNRC6A, TNRC6C, TNS4, TOM1L2, TOR1B, TOX, TP53BP1, TP53RK, TPR, TRANK1, TRDN, TREX1, TRIM13, TRIM21, TRIM22, TRIM34, TRIM37, TRIM41, TRIM46, TRIM47, TRIM66, TRIM68, TRIM71, TRIM8, TRIO, TRIP10, TRMT112, TRMT44, TRPC4, TRPM4, TRPM7, TRPV3, TSC2, TSC22D4, TSGA10IP, TSPAN32, TSPAN5, TSPOAP1, TTC21A, TTC23, TTC3, TTC7A, TTF1, TTI2, TTN, TTR, TUBA1C, TUBGCP3, TUFT1, TUT1, TXK, TXNDC2, U2AF1, UACA, UBA2, UBAC2, UBAP2, UBE4A, UBN2, UBOX5, UBR4, UBR5, UBXN2B, UBXN6, UBXN7, UGGT1, UHRF1, UMODL1, UNC13A, UNC45B, UNC5CL, UNC79, UNC80, UNK, USF3, USH2A, USP20, USP24, USP25, USP28, USP33, USP34, USP39, USP42, USP48, USP5, USP50, USP6NL, USP7, UTP14A, UTP18, UTRN, VAMP1, VARS1, VAV2, VCAM1, VCAN, VIL1, VN1R4, VPS13D, VPS25, VPS50, VPS8, VSIG10L, VSNL1, VSTM4, VSX2, VTI1B, VWA2, VWA8, VWCE, WAPL, WASF3, WBP1, WBP11, WBP1L, WDR11, WDR12, WDR17, WDR43, WDR49, WDR59, WDR75, WDR81, WDR87, WFDC11, WIPF2, WNK2, WNK3, WNK4, WSB2, WWC2, WWOX, WWTR1, XBP1, XIRP2, XKR9, XPA, XPNPEP1, XPO1, XYLT2, YARS2, YIPF5, YIPF6, YME1L1, YOD1, YTHDF2, ZBTB10, ZBTB20, ZBTB40, ZC3H14, ZC3H18, ZC3HAV1, ZCWPW1, ZDBF2, ZDHHC18, ZFHX2, ZFP69B, ZFP91, ZFPM2, ZFR, ZFX, ZFYVE26, ZFYVE9, ZGRF1, ZHX2, ZKSCAN7, ZMAT4, ZMYM3, ZMYND8, ZNF106, ZNF114, ZNF133, ZNF16, ZNF18, ZNF184, ZNF19, ZNF227, ZNF248, ZNF287, ZNF292, ZNF316, ZNF317, ZNF34, ZNF35, ZNF395, ZNF425, ZNF461, ZNF501, ZNF502, ZNF510, ZNF521, ZNF541, ZNF554, ZNF592, ZNF609, ZNF70, ZNF75D, ZNF793, ZNF875, ZNFX1, ZP2, ZPR1, ZRANB3, ZRSR2, ZSCAN2, ZSWIM6, ZUP1, ZYX, ZZEF1
